Paper: PMC10825433
Gene lists read by software from the paper's tables and supplementary files (Rummagene). Names were converted to human gene symbols, whatever the organism studied; row order is not kept.

Column: mmc2.xlsx-Ferroptosis_mediators-MetS; mmc2.xlsx-Ferroptosis_mediators-T2D; mmc2.xlsx-Ferroptosis_mediators-Hypercholesterolemia
Genes (19): ACSL4 ALOX15B BECN1 FECH GCLC GPX4 GSS HERC2 HMOX1 LAMP2 LPCAT3 NCOA4 SLC25A28 SLC25A37 SLC39A14 SLC39A8 SLC3A2 SLC40A1 SLC7A11

Column: mmc3.xlsx-Hypertension_DEGs-Gene_Symbol
Genes (9): ENTPD1 GGT5 IGF1R NME4 NT5C2 PIK3CD PLCG2 PNPLA7 PTEN

Column: mmc7.xlsx-RNA-seq_DEGs-Gene_Symbol
Genes (99): ALOX12 ANK3 ARHGDIB ARPC1A ARPC1B ARRB2 ATOSB BST1 CACNG2 CAP1 CBX5 CCDC144A CCNJL CDA CDC123 CDKN2D CEACAM3 CHMP4B CLU CMTM5 CTDSPL CYSTM1 CYTH4 DHRS13 DHX34 DOK4 EFHD2 FGR FKBP1A FLOT2 FRAT1 FRAT2 FTH1 GLT1D1 GNB2 GP9 H2BC4 H3-3A HAUS4 HCK IFITM2 IMPDH1 ITGA2B ITGB5 KDM2B KRT14 LAMTOR1 LTBR MSRB1 MTURN MYBPC3 MYL9 NARF NQO2 NRGN OAZ1 OAZ2 PCBP2 PDZK1IP1 PF4 PFAS PGAP6 PHRF1 PI3 PLBD1 PLEKHO2 PLIN4 PLIN5 PRR13 PTGS1 R3HDM4 RAC1 S100A11 SLC12A9 SLC25A44 SLFN13 SLPI SMIM3 SPARC SSTR3 ST3GAL4 STMP1 SUPT4H1 TANGO2 TFEB TMEFF2 TP53I11 TPD52L2 TREML1 TRIB2 TRIM14 TUBA1A USB1 VSIG2 YIPF1 ZFYVE26 ZNF467 ZNF831 ZYX
